Gene lists read by software from the paper's tables and supplementary files (Rummagene). Names were converted to human gene symbols, whatever the organism studied; row order is not kept.

Genes (30): ABCC8, AFP, AMY2A, APLP1, ARX, CHGA, CHGB, CPA1, CPA2, FOXA2, GAD2, GCG, HNF4A, INS, ISL1, MLXIPL, NEUROD1, NEUROG3, NPY, ONECUT1, PAX4, PAX6, PDX1, PPY, PTPRN, PTPRN2, RCOR2, SST, TFF3, VGF
Column: 125_2011_Article_2379.pdf-3-Unnamed_0

Genes (5): ISL1, NKX2-2, NKX6-1, PAX6, PDX1
Column: 125_2011_Article_2379.pdf-4-Unnamed_1

Genes (14): ABCC8, ARX, CHGB, GCG, HLA-A, INS, MAFB, MLXIPL, NEUROD1, NKX2-2, PPY, PTPRN, RCOR2, SST
Column: 125_2011_Article_2379.pdf-9-Unnamed_0

Genes (16): AFP, APOA2, APOB, APOC1, APOE, FGG, HOXA2, HOXA4, HOXA5, HOXB2, HOXB4, HOXB5, HOXC4, PGA3, PGA4, PGA5
Column: 125_2011_Article_2379.pdf-9-CLDN18_Lung

Paper: PMC3268987
